Paper: PMC9013654 (part 9 of 10)
Source: Rummagene, which extracts columns of genes from supplementary tables. Genes are given as human symbols even where the study used another organism, and not in the table's order.

Column: mmc5.xlsx-42-gene
Caption: Supplementary data 5Datasets of 47 major cell types identified
Genes (1142): AAK1, AARS1, ABCB9, ABI3, ABLIM1, ABT1, ABTB1, ACIN1, ACP5, ACSS1, ACTB, ACTN1, ACTN4, ADAM10, ADAM8, ADAR, ADGRG1, ADRM1, AFF4, AHCY, AHNAK, AIF1, AIP, AKIRIN1, AKNA, AKR1A1, ALDH2, ALG5, ALOX5, ALOX5AP, AMD1, ANKRD11, ANP32A, ANXA1, ANXA2R, AOAH, AP2M1, AP2S1, APEX1, APH1A, APOBEC3B, APOBEC3C, APOBEC3G, APOL6, AQP3, ARAP2, ARF4, ARF6, ARFGAP3, ARHGAP9, ARHGDIB, ARHGEF1, ARIH2, ARL2BP, ARL6IP5, ARPC1B, ARPC2, ARPC3, ARRB2, ARRDC2, ARSA, ASAH1, ASH1L, ASNS, ATF4, ATF5, ATG16L2, ATM, ATP2B4, ATP5F1A, ATP5F1E, ATP5MC1, ATP5MC2, ATP5MC3, ATP5MG, ATP6V1F, ATP6V1G1, ATP8A1, B2M, B4GALT3, BAK1, BASP1, BAX, BAZ2A, BCAP31, BCAS2, BCL11B, BDP1, BHLHE40, BIK, BIN1, BIN2, BIRC6, BLNK, BLOC1S1, BLOC1S6, BNIP2, BORCS7, BPTF, BRWD1, BST2, BTF3, BTG1, BTN3A1, C12orf57, C12orf75, C1orf162, C1orf21, C5AR1, CALCOCO2, CALM1, CALM2, CALR, CAMK4, CANX, CAP1, CAPZA2, CAPZB, CASP3, CAV1, CBLB, CBX3, CCDC107, CCDC12, CCDC167, CCDC32, CCDC50, CCDC85B, CCDC88C, CCL3, CCL4, CCL5, CCNC, CCND3, CCNI, CCNL1, CCR10, CCR7, CD14, CD151, CD19, CD2, CD247, CD27, CD28, CD302, CD36, CD37, CD38, CD3D, CD3E, CD3G, CD4, CD46, CD48, CD5, CD52, CD55, CD59, CD6, CD63, CD69, CD7, CD74, CD79A, CD83, CD8A, CD8B, CD96, CDC42, CDC42SE2, CDK11A, CDKN1A, CDKN2D, CEBPZ, CELF1, CEMIP2, CFD, CFL1, CFP, CGGBP1, CHAC1, CHAD, CHD3, CHIC2, CHMP3, CHMP4B, CHPF, CIRBP, CIRSR, CISD2, CITED2, CKLF, CLEC12A, CLEC2B, CLEC7A, CLIC3, CLIC4, CLK1, CLMB, CMTM3, CMTM6, CNBP, CNOT1, CNOT2, CNOT7, CNOT8, CNPY3, CNST, COBLL1, COMMD3, COMMD6, COPB2, COPE, COPG1, COPZ1, CORO1A, COX4I1, COX5A, COX7A2, COX7C, CPNE5, CPVL, CREBBP, CREBRF, CRELD2, CRIP1, CRTAP, CRY1, CSF3R, CSK, CSRNP1, CST3, CST7, CSTA, CTSA, CTSB, CTSD, CTSH, CTSW, CUL5, CUX1, CX3CR1, CXCR4, CXXC5, CYBA, CYLD, DAD1, DAZAP2, DBNL, DCPS, DCTN4, DDIT4, DDOST, DDX18, DDX21, DDX39B, DDX46, DDX5, DDX50, DEF8, DEK, DENND1C, DENND2D, DENND5B, DERL1, DERL3, DIDO1, DNAJB1, DNAJB11, DNAJB14, DNAJB9, DNAJC8, DNM2, DNPH1, DNTTIP2, DOCK8, DOK2, DPEP2, DPYD, DR1, DUSP1, DUSP2, DYNLL1, EAF2, EDEM1, EDEM2, EEF1A1, EEF1B2, EEF1D, EEF1G, EIF1, EIF2AK2, EIF2AK3, EIF4A1, EIF4H, ELF2, ELL2, ELOVL5, EMB, EMP3, ENSA, ENTPD1, EPB41, EPRS1, ERGIC3, ERICH1, ERLEC1, ERN1, EVL, FAM111A, FAM133B, FAM13B, FAM32A, FAU, FBXO7, FCER1G, FCGR3A, FCN1, FCRL5, FCRL6, FDX1, FERMT3, FGFBP2, FGL2, FGR, FKBP11, FKBP1A, FKBP2, FLNA, FLOT2, FLT3LG, FNDC3B, FOS, FOSL2, FOXJ3, FOXP1, FPR1, FTH1, FTL, FUT8, FXYD5, FYB1, FYN, G6PD, GAB1, GABARAP, GABARAPL1, GABARAPL2, GATA3, GBP2, GBP4, GBP5, GCA, GDI1, GDI2, GIMAP1, GIMAP2, GIMAP4, GIMAP7, GIT2, GLIPR1, GLUD1, GMPPA, GMPPB, GNAI2, GNAQ, GNB2, GNG7, GNL3, GNLY, GORASP2, GPATCH8, GPCPD1, GPR65, GPRC5D, GPSM3, GRAP2, GRB2, GRINA, GRN, GSTK1, GSTO1, GZMA, GZMB, GZMH, GZMM, H1-4, H2AC6, H3-3A, H3-3B, H3C10, H4C3, HADHA, HCK, HCST, HDAC1, HDLBP, HECTD1, HERPUD1, HERPUD2, HIBCH, HLA-A, HLA-B, HLA-C, HLA-DMA, HLA-DMB, HLA-DPB1, HLA-DQA1, HLA-DRB5, HLA-E, HM13, HMGB2, HMGN2, HNRNPA1, HNRNPA2B1, HNRNPDL, HNRNPF, HNRNPH1, HNRNPK, HOOK3, HOPX, HP1BP3, HPCAL1, HSD17B8, HSH2D, HSP90AA1, HSP90B1, HSPA1B, HSPA5, HSPB1, HSPD1, HYI, HYOU1, ID2, IER3, IFI30, IFI6, IFITM1, IFITM2, IFITM3, IFNGR1, IGF1, IGFBP7, IGLL5, IGSF6, IK, IL10RA, IL2RB, IL2RG, IL32, IL4R, IL7R, ILF3, ILK, INPP4B, IRF4, IRF7, ISCA1, ISG20, ISOC2, ITGAM, ITGAX, ITGB1, ITGB2, ITGB7, ITK, ITM2A, ITM2B, ITM2C, JAK1, JAML, JAZF1, JCHAIN, JSRP1, JUNB, KDELR1, KDELR2, KDM2A, KDM5A, KDM6B, KIF2A, KIF5B, KLF3, KLHL14, KLRB1, KLRD1, KLRF1, KLRG1, KMT2C, KRTCAP2, KTN1, LAIR2, LAPTM4A, LAPTM5, LASP1, LAT, LAT2, LBH, LCK, LCP1, LCP2, LEF1, LENG8, LEPROT, LEPROTL1, LGALS2, LGALS9, LILRA5, LILRB2, LIME1, LIMS1, LITAF, LMAN1, LMAN2, LMO4, LPIN2, LRRC59, LRRFIP1, LSM14A, LSM4, LSM8, LST1, LTA4H, LTB, LUC7L3, LY6E, LY86, LYAR, LYSMD2, LYST, LYZ, LZTFL1, M6PR, MACROH2A1, MAFB, MAGOH, MAL, MAML2, MAN1A1, MANEA, MANF, MAP1LC3B, MAP2K3, MAPRE2, MARCHF1, MARCHF7, MARCKSL1, MATK, MBNL1, MBP, MCL1, MCTP2, MED10, MEF2C, MEI1, MESD, MFF, MFNG, MFSD1, MGAT2, MGST3, MIEN1, MIF, MKRN1, MLEC, MNDA, MOB1A, MPEG1, MPG, MRFAP1, MRPL51, MRPL52, MRPS24, MS4A6A, MS4A7, MSN, MT-ATP6, MT-ATP8, MT-CO1, MT-CYB, MT-ND1, MT-ND2, MT-ND3, MT-ND4, MT-ND4L, MT-ND5, MTDH, MTHFD2, MTPN, MX2, MXD1, MYCBP, MYCBP2, MYDGF, MYH9, MYL12A, MYL12B, MYL6, MYO1F, MZB1, N4BP2L2, NACA, NANS, NBPF19, NCKAP1L, NCOA3, NCOA4, NCOR1, NCR3, NDE1, NDUFA12, NDUFB6, NDUFV2, NELL2, NEMF, NEU1, NFE2L2, NFKBIA, NIPBL, NKG7, NKTR, NME1, NME2, NONO, NOP53, NPC2, NPIPA1, NPM1, NR4A1, NR4A2, NSD3, NT5C3A, NUCB2, NUP98, NXPE3, OAS1, ODF2L, OPTN, OSER1, OSTC, P4HB, PA2G4, PABPC1, PABPC4, PALM2AKAP2, PAPSS1, PARM1, PARP1, PARP8, PAXX, PBXIP1, PCBP2, PCED1B, PDE3B, PDIA4, PDIA5, PDIA6, PDK1, PDLIM1, PEBP1, PERP, PFDN5, PFN1, PGD, PGRMC1, PHF1, PHF11, PHF3, PIAS1, PIK3CD, PIK3IP1, PIK3R1, PILRA, PIM1, PIM2, PLAAT2, PLAC8, PLBD1, PLCB2, PLEKHA1, PLPP5, PNOC, PNRC1, POLD4, POLR2A, POLR2G, POU2AF1, PPA1, PPBP, PPDPF, PPIB, PPIG, PPP4R3B, PRDM1, PRDX1, PRDX4, PRDX5, PREB, PRF1, PRKACB, PRKAR1A, PRKAR2A, PRKCH, PRKCQ, PRMT1, PRPF38B, PRR13, PRSS23, PSMA5, PSMC5, PSTPIP1, PTGER2, PTGER4, PTMA, PTPN4, PTPRC, PTPRCAP, PTPRE, PUM1, PXN, PYCARD, PYCR1, PYHIN1, PYURF, RAB11A, RAB11FIP1, RAB14, RAB18, RAB1B, RAB30, RAB37, RAB4A, RABAC1, RABGAP1L, RACK1, RAP1A, RASA2, RASGRP3, RASSF4, RBCK1, RBM23, RBM25, RBM33, RBMS1, REEP5, REL, RELA, REST, REX1BD, RGS10, RGS19, RHEX, RHOA, RHOC, RHOG, RHOH, RICTOR, RILPL2, RIN3, RIOK3, RIPOR2, RNASE6, RNF125, RNF13, RNF130, RNF167, RNF19A, RNF213, RNF7, RNPC3, RNPS1, RO60, ROCK1, ROMO1, RPL10, RPL10A, RPL11, RPL12, RPL13, RPL13A, RPL14, RPL15, RPL17, RPL18, RPL18A, RPL19, RPL21, RPL22, RPL22L1, RPL23, RPL23A, RPL24, RPL26, RPL27, RPL27A, RPL28, RPL29, RPL3, RPL30, RPL31, RPL32, RPL34, RPL35, RPL35A, RPL36, RPL36A, RPL36AL, RPL37, RPL37A, RPL38, RPL39, RPL4, RPL41, RPL5, RPL6, RPL7, RPL8, RPL9, RPLP0, RPLP2, RPN1, RPN2, RPS10, RPS12, RPS13, RPS14, RPS15, RPS16, RPS18, RPS19, RPS20, RPS21, RPS23, RPS24, RPS25, RPS27, RPS27A, RPS28, RPS29, RPS3, RPS3A, RPS4X, RPS4Y1, RPS6, RPS7, RPS8, RPS9, RPSA, RRBP1, RSF1, RSL1D1, RSRC2, RSU1, RUNX1, RUNX3, S100A10, S100A12, S100A4, S100A6, S100A8, S100A9, S1PR5, SAMHD1, SAR1B, SARAF, SAT1, SATB1, SBDS, SCML4, SCNM1, SDCBP, SDF2L1, SEC11C, SEC13, SEC14L1, SEC24D, SEC61A1, SEC61B, SEC61G, SEL1L3, SELENOK, SELENOS, SELL, SEMA4A, SEPTIN1, SEPTIN7, SEPTIN9, SERINC1, SERINC3, SERINC5, SERP1, SERPINA1, SERPINB1, SERPINB6, SESN3, SF1, SFT2D2, SFXN1, SGK1, SH2D1A, SH2D2A, SH3BGRL, SH3BGRL3, SH3BP1, SH3KBP1, SHMT2, SIGIRR, SIL1, SKAP1, SKP1, SLA2, SLAMF7, SLBP, SLC11A1, SLC17A9, SLC1A4, SLC1A5, SLC20A1, SLC25A4, SLC2A3, SLC35B1, SLC38A1, SLC38A5, SLC39A7, SLC44A1, SLC44A2, SLC75A1, SLC7A7, SLFN5, SLU7, SMARCB1, SMARCC2, SMCHD1, SMIM26, SND1, SNRNP200, SNRPA1, SNRPB, SNRPN, SNX2, SNX3, SNX6, SOCS3, SON, SORL1, SP100, SPATA13, SPATS2, SPCS1, SPCS2, SPCS3, SPG21, SPI1, SPOCK2, SPON2, SPSB3, SRM, SRP14, SRP54, SRP72, SRPK2, SRPRA, SRPRB, SRRM2, SRSF4, SRSF5, SRSF8, SRSF9, SSPN, SSR1, SSR2, SSR3, SSR4, ST6GALNAC4, STAG2, STAT4, STING1, STK38, STOM, STT3A, STX10, STX11, STXBP2, SUB1, SUMO2, SUMO3, SUN2, SUPT4H1, SVIP, SYNE2, SYNGR2, SYTL1, SYTL3, SYVN1, SZRD1, TACC1, TADA3, TAF7, TALDO1, TAOK3, TAX1BP1, TC2N, TCF4, TCF7, TENT5C, TERF2IP, TESPA1, TGFBI, TGFBR2, TGFBR3, THEMIS, THOC2, THRAP3, TIFA, TIMM8B, TKT, TMA7, TMBIM1, TMBIM6, TMED10, TMED2, TMED3, TMED5, TMED9, TMEM109, TMEM14B, TMEM156, TMEM176B, TMEM208, TMEM219, TMEM258, TMEM71, TMPO, TMSB4X, TMT1A, TNFAIP2, TNFAIP3, TNFAIP8, TNFRSF13B, TNFRSF14, TNFRSF17, TNFRSF1A, TNFRSF1B, TNFSF13B, TNRC6C, TOMM7, TOP6BL, TOR3A, TP53INP1, TPD52, TPM3, TPR, TPST2, TPT1, TRABD2A, TRADD, TRAM1, TRAPPC1, TRAT1, TRIB1, TRIM22, TRIM56, TSC22D3, TSPAN14, TSPAN32, TSR2, TTC17, TTC38, TTC39C, TUBA1A, TUBA1C, TUBA4A, TUBB, TXK, TXN, TXNDC11, TXNDC15, TXNDC5, TXNIP, TYMP, TYROBP, UAP1, UBA5, UBA52, UBAC2, UBC, UBE2D1, UBE2E3, UBE2G1, UBE2I, UBE2J1, UBE2L6, UFM1, UGP2, UPP1, UQCRB, UQCRH, UQCRQ, USO1, USP3, USP34, UTRN, VAPA, VCAN, VMP1, VOPP1, VPS28, VPS4B, VSIR, WARS1, WBP11, WBP2, XAF1, XBP1, XRCC5, YIF1A, YTHDC1, YWHAB, YWHAQ, YWHAZ, ZAP70, ZBP1, ZEB2, ZFP36, ZFP36L1, ZFP36L2, ZMAT2, ZNF106, ZNF207, ZNF24, ZNF292, ZNF331, ZNF394, ZNF428, ZNF593, ZNF638, ZNF706, ZNF800, ZNFX1, ZP3, ZYX

Column: mmc5.xlsx-43-gene
Caption: Supplementary data 5Datasets of 47 major cell types identified
Genes (954): AAK1, ABCA1, ABCC1, ABHD14B, ABI3, ABRAXAS1, ACOT13, ACSM3, ACTB, ACTG1, ACY3, ADA, ADA2, ADAM28, ADD3, ADGRG1, ADSL, AFF1, AGTRAP, AHCY, AKNA, AKR1A1, AKR1C3, ALDH1A1, ALKBH7, ALOX5, ALOX5AP, AMD1, ANGPT1, ANKRD28, ANKRD44, ANP32B, ANXA1, ANXA2, ANXA2R, ANXA5, APEX1, AQP3, ARHGEF2, ARL2, ARL4C, ARMH1, ARPC1B, ARPC2, ATM, ATP1B1, ATP2C1, ATP5F1A, ATP5F1B, ATP5F1C, ATP5F1E, ATP5MC2, ATP6V0A2, ATP6V0E1, ATP8B4, ATXN10, ATXN7L3B, B2M, B4GALT1, BAALC, BCAT1, BCL11A, BCL11B, BCL2A1, BEX2, BEX3, BEX4, BIN2, BIRC3, BPTF, BSCL2, BTF3, BTG1, BTK, BZW2, C12orf75, C12orf76, C1QTNF4, C5AR1, C8orf88, CALM1, CAMK1D, CAMK4, CAMLG, CAP1, CAPG, CAPN2, CAPRIN1, CAPZB, CARD16, CASP1, CASP6, CAT, CAVIN1, CAVIN2, CBFA2T3, CCDC171, CCDC6, CCDC88A, CCL3, CCL4, CCL5, CCNB1IP1, CCND3, CCNG1, CCNI, CCR7, CCT2, CCT4, CCT6A, CCT7, CCT8, CD109, CD14, CD164, CD2, CD247, CD27, CD28, CD34, CD36, CD3D, CD3E, CD3G, CD4, CD48, CD5, CD52, CD59, CD6, CD69, CD7, CD82, CD83, CD8A, CD8B, CD96, CDC25B, CDC42SE1, CDCA7, CDK4, CDK6, CDKN1A, CEBPB, CEBPD, CEMIP2, CEP57, CFAP68, CFD, CFL1, CHCHD10, CHD4, CHD9, CIB1, CIMAP1B, CIRBP, CKS2, CLEC11A, CLEC12A, CLEC2D, CLEC7A, CLIC1, CLIC3, CLNS1A, CLTA, CLU, CNIH1, CNRIP1, CNST, CNTRL, COMT, CORO1A, COTL1, CPA3, CPPED1, CPSF6, CPT1A, CPXM1, CREG1, CRHBP, CRIP1, CRYBG1, CRYGD, CS, CSF2RB, CSNK2B, CST3, CST7, CSTA, CSTPP1, CTNNBL1, CTSF, CTSH, CUX1, CX3CR1, CXCR4, CXXC5, CYBA, CYBB, CYRIB, CYTH1, CYTIP, CYTL1, DAPK1, DARS1, DAZAP2, DBN1, DCAF7, DCTN2, DDAH2, DDB1, DDX1, DDX5, DENND6B, DEPTOR, DNAJB1, DNAJC4, DNTT, DOK2, DPF2, DPPA4, DPY19L2, DRAP1, DUSP1, DUSP2, DUT, DYTN, EBPL, EEF1B2, EEF1D, EEF1G, EEF2, EFHD2, EGFL7, EID1, EIF1, EIF1B, EIF2A, EIF2D, EIF3D, EIF3E, EIF3F, EIF3H, EIF3L, EIF3M, EIF4H, ELMO1, ELOVL5, EMID1, EML4, EMP1, EMP3, ENO1, ENOSF1, ENSA, ERCC1, EREG, ERG, ERGIC1, ERGIC3, ESD, ETS1, ETS2, ETV6, EVL, EZR, FABP5, FADS1, FADS2, FAM107B, FAM117A, FBL, FBXO7, FCER1A, FCER1G, FCGR3A, FCGRT, FCMR, FCN1, FCRL6, FDFT1, FES, FGFBP2, FGL2, FGR, FHL1, FKBP4, FLNA, FLT3, FLT3LG, FPR1, FSCN1, FXR1, FYB1, FYN, GADD45B, GAPDH, GAPT, GATA1, GATA2, GATA3, GBP5, GCSH, GDI2, GIMAP1, GIMAP4, GIMAP7, GLUL, GNA15, GNAI1, GNAQ, GNAS, GNG2, GNLY, GOLIM4, GPR183, GPR65, GPRIN3, GPSM2, GPSM3, GRAP2, GRHPR, GRPEL1, GSE1, GSN, GSTA4, GSTP1, GTF2I, GUCY1A1, GYPC, GZMA, GZMB, GZMH, GZMM, H1-0, H1-10, H2AC25, H2AC6, H2AZ2, H3-3A, HACD1, HADH, HADHA, HADHB, HBD, HCK, HCLS1, HCST, HDAC2, HDAC7, HDC, HEBP1, HEMGN, HERPUD1, HHEX, HINT1, HLA-A, HLA-B, HLA-C, HLA-DPA1, HLA-DQA1, HLA-DRB1, HLA-E, HLA-F, HMG20B, HMGA1, HMGA2, HMGB1, HMGB3, HMGN1, HMGN3, HNRNPA1, HNRNPAB, HOXA10, HOXA9, HPGD, HPGDS, HPRT1, HSBP1, HSD17B11, HSD17B4, HSP90AB1, HSPA8, HSPD1, HSPG2, HYI, ICA1, ID2, IER2, IER3, IFI30, IFITM1, IFITM2, IFTAP, IGBP1, IGF2BP2, IGF2R, IGFBP7, IGLL1, IGSF10, IGSF6, IKZF3, IL10RA, IL18, IL2RB, IL32, IL4R, IL7R, ILF2, ILK, IMPDH2, INKA1, IP6K2, IQGAP1, IQGAP2, IQSEC1, ISG20, ISYNA1, ITGA4, ITGAL, ITGAM, ITGB2, ITK, ITM2B, ITM2C, JAML, JAZF1, JUNB, JUND, JUP, KCNK17, KDELR1, KDM5B, KEAP1, KHDRBS1, KIF2A, KIT, KLF2, KLHDC3, KLRB1, KLRD1, KLRF1, KTN1, LAGE3, LAIR1, LAIR2, LAPTM4A, LAPTM4B, LAPTM5, LAT, LAT2, LBH, LCK, LCP1, LDAF1, LDHB, LDLRAP1, LEF1, LEPROT, LGALS1, LGALS2, LGALS3, LGALS9, LILRA5, LILRB1, LIME1, LITAF, LMNA, LMO2, LMO4, LPCAT2, LPXN, LRBA, LRRFIP2, LSM2, LSM7, LSP1, LST1, LTB, LUC7L3, LY6E, LY9, LYL1, LYSMD2, LYST, LYZ, LZTFL1, MACF1, MACROH2A1, MAFB, MAGED1, MAGED2, MAL, MAML3, MAN2A2, MAP1A, MAP7, MAPKAPK3, MARCHF1, MARCKSL1, MAT2A, MBOAT7, MBP, MCUB, MDK, MED12L, MED13L, MEF2C, MEIS1, MEST, METAP2, MGAT4A, MGLL, MINPP1, MLF2, MLXIP, MMADHC, MME, MMRN1, MNDA, MORF4L2, MPC2, MPEG1, MPG, MPIG6B, MPP1, MPST, MRPL16, MRPL45, MRPL57, MRPS21, MRPS27, MS4A6A, MSI2, MSRB3, MTFP1, MTHFD2L, MTSS1, MTURN, MYADM, MYB, MYCN, MYCT1, MYH9, MYL12A, MYL6, MYL6B, MZB1, MZT2B, N4BP2, NAA38, NACA, NAP1L1, NCF1, NCF2, NCOR2, NCR3, NDUFB4, NDUFB5, NDUFS4, NEDD9, NELL2, NENF, NET1, NFE2, NFKBIA, NHP2, NIPSNAP1, NKG7, NME2, NME4, NMI, NOA1, NOB1, NONO, NPC2, NPDC1, NPM1, NPR3, NR4A2, NREP, NRIP1, NUCB2, NUDT8, NUMA1, NYNRIN, OAZ1, OLA1, ORAI2, OSBPL3, OSBPL9, OSTC, OXNAD1, P2RX1, P2RY8, PABPC1, PABPN1, PAFAH1B3, PAG1, PAICS, PAPSS1, PARP1, PARP8, PATL2, PAXX, PBX1, PBXIP1, PCBP2, PCDH9, PCED1B, PCSK7, PDE3B, PDZD8, PEBP1, PFDN4, PFN1, PGAM1, PGD, PGM2L1, PHACTR4, PHB2, PHTF1, PIK3IP1, PIK3R5, PILRA, PITPNC1, PKIG, PLAAT3, PLAAT4, PLAGL1, PLAUR, PLBD1, PLEKHA1, PLIN3, PLTP, PMPCB, PNISR, PNN, PPBP, PPP2R5C, PRDM1, PRDX1, PRDX6, PRELID2, PRF1, PRKACB, PRKCH, PROM1, PRSS2, PRSS23, PRSS57, PSAP, PSMA4, PSMB9, PSMG1, PSTPIP1, PTMA, PTMS, PTPN6, PTPRC, PTPRCAP, PTPRE, PTRHD1, PYHIN1, RAB13, RAB29, RAB34, RAB37, RACK1, RAMP1, RASA3, RASGRP1, RASSF4, RASSF5, RBBP4, RBIS, RBL2, RBMX, RBPMS, REC8, REEP5, RERE, RGS2, RHEX, RNASEH2B, RNF130, RNF213, RNF220, RNF24, RORA, RPL10A, RPL11, RPL12, RPL13A, RPL15, RPL17, RPL18, RPL19, RPL22, RPL22L1, RPL23, RPL24, RPL26, RPL29, RPL3, RPL31, RPL32, RPL34, RPL35A, RPL36A, RPL37, RPL37A, RPL39, RPL5, RPL6, RPL7, RPL7A, RPLP0, RPLP1, RPS11, RPS12, RPS15, RPS17, RPS18, RPS2, RPS23, RPS24, RPS27, RPS3, RPS3A, RPS4X, RPS5, RPS6, RPS7, RPS8, RPS9, RPSA, RSL1D1, RTN3, RTRAF, RUNX2, RUNX3, S100A10, S100A11, S100A12, S100A4, S100A6, S100A8, S100A9, S1PR1, S1PR5, SAMD3, SAMHD1, SARAF, SAT1, SCAI, SCCPDH, SCHIP1, SDCCAG8, SEC31A, SELENOH, SELENOM, SELPLG, SEM1, SEPTIN11, SEPTIN6, SEPTIN9, SERBP1, SERF2, SERINC5, SERPINA1, SERPINB1, SERPINB6, SERPINE2, SERPING1, SERTAD1, SET, SFPQ, SGK1, SH2D1A, SH2D2A, SH3BGRL, SH3BGRL3, SH3BP5, SKAP1, SLC11A1, SLC12A6, SLC25A3, SLC25A5, SLC2A3, SLC2A5, SLC39A3, SLC39A8, SLC40A1, SLC7A7, SLFN5, SMAD1, SMARCA4, SMARCC1, SMARCC2, SMC4, SMIM24, SMIM26, SMIM3, SND1, SNRPD2, SNRPE, SNX5, SOCS2, SOCS3, SOX4, SP140, SPARC, SPINK2, SPINT2, SPN, SPOCK2, SPON2, SRGN, SRSF3, SRSF9, SSBP2, ST13, STAM, STAT4, STAT5A, STING1, STK17B, STMN1, STMN3, STMP1, STOML2, STX11, SUCLG2, SUMO2, SYK, SYNE1, SYNE2, SYPL1, SYTL3, TAF1D, TAGAP, TAGLN2, TALDO1, TAOK3, TARBP1, TATDN1, TBC1D10C, TC2N, TCEAL4, TCF4, TCF7, TCP1, TEC, TENT5A, TESPA1, TFDP2, TFPI, TGFBI, TGFBR3, THEMIS, THOC7, TIMM13, TIMP1, TKT, TLE5, TM7SF3, TMA7, TMED3, TMEM14C, TMEM176B, TMEM220, TMEM256, TMEM38B, TMEM43, TMSB10, TMSB4X, TNFAIP3, TNFRSF1B, TNRC18, TOB1, TOMM7, TOP2B, TP53I3, TPGS2, TPRKB, TPSB2, TPSD1, TRABD2A, TRAT1, TSC22D1, TSC22D3, TSPAN2, TSPAN3, TSPO, TTC3, TUBA1A, TUBA4A, TUBB, TXK, TXN, TXN2, TXNIP, TXNL1, TYROBP, UBA7, UBC, UBE2E1, UBL7, UFC1, UPF2, UPF3A, UPP1, UQCRC2, UQCRH, UROD, USE1, USP11, USP22, USP3, UXT, VAMP8, VAT1, VCAN, VDAC2, VIM, WASHC1, WBP1, WDFY2, WDR13, WSB1, YBX3, YWHAB, YWHAE, YWHAG, YWHAZ, ZAP70, ZBP1, ZBTB20, ZCRB1, ZFAND1, ZFP36, ZFP36L1, ZKSCAN1, ZMIZ1, ZMYND8, ZNF22, ZNF385D, ZNF428, ZNF521, ZNF711, ZNF827, ZNRF1, ZSCAN18

Column: mmc5.xlsx-44-gene
Caption: Supplementary data 5Datasets of 47 major cell types identified
Genes (1837): A1BG, ABCA1, ABHD14B, ABHD5, ABLIM1, ABRACL, ABT1, ACAP1, ACAP2, ACER3, ACOT9, ACP1, ACSL1, ACTB, ACTG1, ACTN4, ADAM17, ADAM8, ADAP2, ADAR, ADGRE2, ADGRE5, ADGRG1, ADI1, ADIPOR2, ADISSP, ADRM1, AFF4, AFG3L2, AGFG1, AGO1, AGO4, AGTPBP1, AGTRAP, AHR, AIF1, AIMP1, AIP, AKAP10, AKAP13, AKAP9, AKR1B1, ALDOA, ALKBH7, ALOX5, ALOX5AP, ALPK1, AMD1, AMPD2, ANAPC11, ANAPC16, ANKFY1, ANKRD10, ANKRD13D, ANO6, ANP32A, ANP32B, ANP32E, ANPEP, ANTXR2, ANXA11, ANXA2R, ANXA6, AOAH, AP1G1, AP2M1, AP2S1, AP3B1, APC, APH1A, APMAP, APOBEC3A, APOBEC3C, APOBEC3G, APRT, AQP3, AQP9, ARAP1, ARF1, ARF5, ARF6, ARHGAP24, ARHGAP26, ARHGAP31, ARHGDIB, ARHGEF10L, ARID2, ARID5B, ARL2BP, ARL4C, ARL5A, ARL5B, ARL6IP1, ARL6IP4, ARL6IP5, ARL6IP6, ARLN, ARPC1B, ARPC3, ARPC5, ARPC5L, ASAH1, ASH1L, ASNSD1, ATAD2B, ATF3, ATF4, ATF7IP2, ATG16L2, ATG7, ATIC, ATP2A2, ATP2B1, ATP2B4, ATP5F1A, ATP5F1C, ATP5F1D, ATP5F1E, ATP5IF1, ATP5MC1, ATP5MC2, ATP5MC3, ATP5ME, ATP5MF, ATP5MG, ATP5MJ, ATP5MK, ATP5PB, ATP5PD, ATP5PF, ATP6V0A1, ATP6V0C, ATP6V0E1, ATP6V0E2, ATP6V1B2, ATP6V1F, ATP6V1G1, ATP9B, ATRAID, AUP1, AURKAIP1, AVL9, B2M, BACH1, BANF1, BAX, BAZ2A, BAZ2B, BBLN, BCAP31, BCL11B, BCL6, BCLAF1, BEST1, BEX4, BIN1, BIN2, BLOC1S1, BLTP1, BLTP3B, BOD1L1, BOLA3, BRK1, BRWD3, BSG, BST2, BTAF1, BTF3, BTG1, BTK, BTN2A1, BTN3A2, BUB3, BUD31, C11orf98, C12orf57, C12orf75, C18orf32, C19orf53, C1QBP, C1orf162, C1orf21, C5AR1, C9orf72, C9orf78, CACUL1, CACYBP, CALHM6, CALM1, CALM2, CALM3, CALR, CAMK4, CAMKK2, CAMLG, CAMTA1, CAP1, CAPG, CAPN7, CAPNS1, CAPZB, CARD16, CARHSP1, CASP4, CASP8, CAST, CBLL1, CCDC124, CCDC59, CCDC85B, CCDC88A, CCL4, CCL5, CCND2, CCND3, CCNDBP1, CCNG1, CCNH, CCNI, CCNL1, CCNT2, CCR7, CCT3, CCT7, CD1D, CD2, CD247, CD27, CD28, CD300E, CD300LF, CD320, CD36, CD37, CD3D, CD3E, CD3G, CD46, CD48, CD5, CD52, CD55, CD58, CD6, CD63, CD69, CD7, CD79B, CD83, CD86, CD8A, CD8B, CD96, CD99, CD99L2, CDC25B, CDC26, CDC42, CDC42EP3, CDK12, CDK2AP2, CDK5RAP3, CDKN1B, CDKN2D, CEBPB, CEBPZOS, CELF2, CENATAC, CEP170, CEP78, CERT1, CFL1, CHCHD2, CHD1, CHD2, CHD9, CHMP2A, CHMP3, CHN2, CHST12, CHST15, CHTF8, CIAO2A, CIAO2B, CIB1, CIITA, CIMAP1B, CIRBP, CISD2, CITED2, CKLF, CLCN7, CLEC12A, CLEC2B, CLEC2D, CLEC7A, CLIC1, CLIC3, CLINT1, CLK1, CLMN, CLPP, CLTB, CMC1, CMTR1, CNBP, CNIH1, CNN2, CNOT7, COG5, COMMD6, COMMD8, COP1, COPA, COPS9, COPZ1, CORO1A, CORO1B, COTL1, COX14, COX16, COX20, COX4I1, COX5A, COX5B, COX6A1, COX6B1, COX6C, COX7A2, COX7A2L, COX7B, COX7C, COX8A, COXFA4, CPEB4, CPNE1, CPNE3, CPNE8, CPPED1, CPQ, CREB5, CREM, CRIP1, CRTAP, CRYBG3, CSF2RA, CSF3R, CSGALNACT2, CSNK1A1, CSNK2B, CST3, CST7, CSTA, CSTB, CTNND1, CTSA, CTSW, CUL5, CUTA, CWC25, CX3CR1, CXCR4, CYBA, CYBB, CYCS, CYFIP2, CYP27A1, CYRIA, CYRIB, CYTH1, DAD1, DAGLB, DAPK1, DAZAP2, DBI, DCP2, DCTN2, DCTN3, DCTN4, DCXR, DDA1, DDHD1, DDIT4, DDT, DDX17, DDX21, DDX39B, DDX3X, DDX5, DDX60L, DEGS1, DENND1A, DENND1C, DENND2D, DENND3, DENND4B, DEPDC5, DGCR6L, DGKD, DGLUCY, DHRS7, DHX57, DHX8, DIAPH2, DIP2B, DMXL2, DNAAF9, DNAJB1, DNAJB12, DNAJC13, DNAJC15, DNAJC19, DNAJC4, DNAJC8, DNM1L, DNPH1, DOCK2, DOCK5, DOCK8, DOK2, DOK3, DOP1B, DPM3, DPYD, DRAP1, DRG1, DSTN, DTD1, DUSP1, DUSP12, DUSP2, DUSP23, DUSP6, DYNLL1, DYNLRB1, DYNLT1, E2F3, EAF1, EBP, ECH1, EDF1, EEF1A1, EEF1B2, EEF1D, EEF1G, EEF2, EHD1, EID1, EIF1, EIF1AX, EIF2AK1, EIF3E, EIF3F, EIF3G, EIF3H, EIF3I, EIF3K, EIF3L, EIF3M, EIF4A2, EIF4B, EIF4EBP1, EIF4G1, EIF4H, EIF5A, ELF2, ELOB, ELOC, ELOF1, ELOVL1, EMC4, EMC6, EMC7, EMILIN2, EMP3, ENO1, ENTPD1, EPG5, EPM2AIP1, EPN1, EPRS1, ERC1, EREG, ERGIC3, ERH, ERICH1, ERP29, ETFB, ETHE1, ETS1, ETS2, EVI2A, EVI2B, EVI5, EVL, EXOC4, EXOSC8, EZR, FAAP20, FADS1, FAM107B, FAM174C, FAM32A, FAM91A1, FAR1, FAU, FBL, FBXL20, FBXL5, FBXW5, FCAR, FCER1G, FCGR2B, FCGR3A, FCHO2, FCMR, FCN1, FCRL6, FDFT1, FDX1, FGD2, FGD4, FGFBP2, FGR, FIBP, FIS1, FKBP11, FKBP15, FKBP1A, FKBP3, FKBP8, FLNA, FLOT2, FLT3LG, FNBP4, FNDC3A, FNIP1, FOS, FOSB, FOXN3, FRMD4B, FRY, FRYL, FTH1, FTL, FUNDC2, FUS, FXYD5, G3BP2, GAA, GAB2, GABARAP, GABARAPL1, GABARAPL2, GADD45GIP1, GAPDH, GAPVD1, GAS7, GATA3, GCA, GCH1, GDAP2, GDI2, GET3, GGA1, GHITM, GIMAP1, GIMAP2, GIMAP4, GIMAP7, GK, GLRX, GLTP, GMFG, GMIP, GNAS, GNB2, GNG10, GNG5, GNLY, GOLGB1, GPATCH2L, GPCPD1, GPI, GPR107, GPR141, GPR183, GPR65, GPS1, GPSM3, GPX4, GRAP2, GRB2, GRK3, GRPEL1, GSDMD, GSTP1, GTF2A2, GTF3A, GTF3C6, GUK1, GUSB, GYG1, GYPC, GZMA, GZMB, GZMH, GZMM, H1-10, H1-4, H2AC6, H2AJ, H2AZ1, H2AZ2, H3-3A, H3-3B, H4C3, HCFC1R1, HCK, HCST, HDDC2, HIF1A, HIGD2A, HINT1, HINT2, HIPK3, HK3, HLA-A, HLA-B, HLA-C, HLA-DMB, HLA-DPA1, HLA-DPB1, HLA-DQB1, HLA-DRA, HLA-DRB1, HLA-E, HMGA1, HMGB1, HMGN1, HMGN2, HMGN4, HNRNPA0, HNRNPA1, HNRNPDL, HNRNPF, HNRNPM, HNRNPUL1, HOPX, HRH2, HSBP1, HSD17B10, HSP90AA1, HSP90AB1, HSP90B1, HSPA1A, HSPA5, HSPA8, HSPB1, HSPD1, HSPE1, HTATIP2, HTT, IAH1, ICAM1, ICAM3, ID2, IDH2, IER2, IER3IP1, IFI27L2, IFI30, IFI6, IFITM1, IFITM2, IFITM3, IFNGR1, IFRD1, IGBP1, IGFBP7, IGFLR1, IKZF3, IL10RA, IL15, IL16, IL17RA, IL1B, IL1RAP, IL2RB, IL2RG, IL32, IL6R, IL7R, ILF2, IMP3, IMP4, IMPDH2, INPP4B, INPP5D, IPMK, IQSEC1, IRAK3, IRF9, ISCA2, ISCU, ISG15, ISG20, ITGAX, ITGB1BP1, ITGB2, ITGB7, ITK, ITM2A, ITM2B, ITPA, ITPRID2, ITSN2, IVNS1ABP, IWS1, JAK2, JAML, JMJD1C, JOSD2, JPT1, JTB, JUN, JUNB, KANSL3, KDELR1, KDM1B, KDM3B, KDM6A, KDM6B, KDM7A, KGD4, KHDRBS1, KLF2, KLF6, KLHDC3, KLRB1, KLRD1, KLRF1, KLRG1, KMT2C, KRT10, KRTCAP2, KYNU, LAGE3, LAIR2, LAMTOR1, LAMTOR2, LAMTOR4, LAPTM5, LARP1, LAT, LBH, LCK, LCP1, LCP2, LDHA, LDHB, LDLR, LDLRAP1, LEF1, LENG1, LEPROTL1, LGALS1, LGALS2, LILRB2, LILRB3, LIMD1, LIMD2, LIME1, LIMK2, LITAF, LMAN2, LMF2, LPP, LRCH1, LRMDA, LRP1, LRP10, LRRC25, LRRFIP1, LRRFIP2, LRRK1, LRRK2, LSM1, LSM2, LSM3, LSM4, LSM5, LSM7, LSP1, LTB, LTN1, LUC7L, LUC7L3, LY6E, LY86, LY9, LYAR, LYN, LYST, MACROH2A1, MAF1, MAFB, MAL, MANBA, MANF, MAP1LC3B, MAP3K1, MAP3K20, MAP3K4, MAP4K1, MAPRE1, MARCHF1, MAT2B, MATK, MAU2, MAZ, MBNL1, MBOAT7, MCL1, MCM9, MCOLN1, MCRIP1, MCTP1, MCTS1, MDH1, MDH2, MDM4, MEA1, MED13L, MED23, MEF2A, MEF2C, METTL26, METTL5, MFNG, MFSD8, MGAT4A, MGRN1, MGST3, MICOS10, MICOS13, MIF, MIF4GD, MIS18BP1, MKNK2, MLKL, MLLT3, MMGT1, MNDA, MNT, MOAP1, MON2, MPC2, MPP7, MRFAP1, MRFAP1L1, MRPL10, MRPL22, MRPL23, MRPL24, MRPL3, MRPL33, MRPL36, MRPL40, MRPL41, MRPL43, MRPL44, MRPL51, MRPL52, MRPL54, MRPL55, MRPL57, MRPL9, MRPS21, MRPS24, MRPS30, MRPS34, MRPS6, MRPS7, MS4A6A, MS4A7, MSN, MT-CYB, MT1X, MT2A, MTFP1, MTHFR, MTLN, MTMR10, MTMR3, MTMR6, MTPN, MTSS1, MXD1, MYG1, MYH9, MYL12A, MYL12B, MYL6, MYO15B, MYO1F, MYO5A, MYO9B, MZT1, MZT2A, MZT2B, NAA10, NAA20, NAA25, NAA38, NABP1, NACA, NADK, NAE1, NAGK, NAIP, NAMPT, NAP1L1, NAXE, NBAS, NBDY, NBPF10, NBPF14, NBPF19, NBPF26, NCBP1, NCBP2AS2, NCF2, NCKAP1L, NCKAP5L, NCOA2, NCOA4, NCOR2, NCR3, NDUFA1, NDUFA11, NDUFA12, NDUFA13, NDUFA2, NDUFA3, NDUFA5, NDUFA6, NDUFAB1, NDUFAF3, NDUFB1, NDUFB10, NDUFB11, NDUFB2, NDUFB3, NDUFB4, NDUFB5, NDUFB6, NDUFB7, NDUFB9, NDUFC1, NDUFC2, NDUFS4, NDUFS5, NDUFS7, NECAP1, NEDD8, NEDD9, NEMF, NFAM1, NFATC2, NFKBID, NFKBIZ, NHERF1, NHP2, NICOL1, NKG7, NKTR, NLRC3, NLRP1, NLRP12, NLRP3, NME2, NME4, NMRK1, NOP10, NOP53, NOSIP, NOTCH2, NPC2, NPIPB5, NPM1, NR4A1, NSA2, NSMCE1, NSUN3, NT5DC1, NUCB1, NUCB2, NUCKS1, NUCLEOLIN, NUDCD2, NUDT1, NUDT16L1, NUDT2, NUDT21, NUMB, NUP133, NUP214, NUP58, NUP98, NUTF2, NXT1, OAS1, OAT, OAZ1, OCIAD2, OGT, OPA3, OPTN, ORAI1, ORMDL3, OSBPL9, OST4, OSTC, OVCA2, OXLD1, OXNAD1, P2RX1, P2RX7, P2RY8, PA2G4, PABPC1, PADI4, PAFAH1B1, PAIP2, PARK7, PARP14, PARP4, PAXX, PBXIP1, PCBP1, PCBP2, PCED1B, PCNP, PCYT1A, PDAP1, PDCD5, PDCD6, PDCL3, PDE8A, PDIA4, PDIA6, PDPK1, PEBP1, PEF1, PELI1, PELI2, PEPD, PET100, PFDN2, PFDN4, PFDN5, PFKFB3, PFKFB4, PFN1, PGAM1, PGS1, PHACTR1, PHAF1, PHB2, PHF1, PHF20L1, PHF21A, PHF5A, PHIP, PHKB, PHPT1, PIAS1, PICALM, PID1, PIGC, PIK3CB, PIK3IP1, PIK3R5, PILRA, PIM1, PIM2, PIN1, PIP4K2A, PITPNC1, PKM, PKN2, PLAAT3, PLAAT4, PLAC8, PLAGL1, PLAUR, PLCG2, PLEK, PLEKHJ1, PLEKHM1, PLGRKT, PLP2, PLSCR1, PLSCR3, PLXDC2, PNISR, PNPLA8, PNRC1, POGK, POLD4, POLE4, POLK, POLR1D, POLR1H, POLR2C, POLR2E, POLR2G, POLR2I, POLR2J, POLR2K, POLR2L, POLR3GL, POMP, PPA1, PPCDC, PPCS, PPDPF, PPIA, PPIB, PPIE, PPP1CA, PPP1CC, PPP1R18, PPP1R7, PPP2R1A, PPP2R5C, PPP6C, PPT1, PQBP1, PRAM1, PRDX1, PRDX2, PRDX5, PRDX6, PRELID1, PRF1, PRKACB, PRKCH, PRKCQ, PRPF3, PRR13, PRSS23, PSEN1, PSENEN, PSMA5, PSMA6, PSMB10, PSMB3, PSMB6, PSMB9, PSMC1, PSMC3, PSMC5, PSMD12, PSMD4, PSMD8, PSMD9, PSME1, PSME2, PSMF1, PSMG2, PSMG4, PSTPIP2, PTGES3, PTGS2, PTMA, PTPMT1, PTPN4, PTPRC, PTPRCAP, PTPRE, PTRHD1, PUF60, PYCARD, PYHIN1, PYURF, QTGAL, R3HDM4, RAB10, RAB11A, RAB11B, RAB11FIP1, RAB29, RAB31, RAB37, RAB3GAP1, RAB5C, RAB9A, RABAC1, RAC1, RAC2, RACK1, RAF1, RALGAPB, RALY, RAMAC, RAN, RANBP1, RAP1A, RASA4, RASGEF1B, RASGRP1, RASGRP4, RASSF2, RASSF4, RB1, RB1CC1, RBIS, RBM25, RBM3, RBM39, RBM47, RBM5, RBM8A, RBMX, RBPJ, RBX1, RCAN3, RCC1, RCN1, RCOR3, REEP5, REL, RELA, RELL1, RELT, RER1, REX1BD, REXO2, RGS10, RHBDD2, RHOA, RHOC, RHOF, RHOG, RHOH, RHOQ, RHOT1, RIC1, RICTOR, RIF1, RIOK3, RIPK2, RIPOR2, RLF, RLIM, RNASEH1, RNASEH2C, RNF11, RNF111, RNF113A, RNF125, RNF126, RNF144B, RNF149, RNF167, RNF181, RNF213, RNF24, RNF5, RNF7, RNMT, RNPC3, ROCK1, ROMO1, RORA, RPA2, RPA3, RPIA, RPL10, RPL10A, RPL11, RPL12, RPL13, RPL13A, RPL14, RPL15, RPL17, RPL18, RPL18A, RPL19, RPL21, RPL22, RPL22L1, RPL23, RPL23A, RPL24, RPL26, RPL27, RPL27A, RPL28, RPL29, RPL3, RPL30, RPL31, RPL32, RPL34, RPL35, RPL35A, RPL36, RPL36A, RPL36AL, RPL37, RPL37A, RPL38, RPL39, RPL4, RPL41, RPL5, RPL6, RPL7, RPL7A, RPL8, RPL9, RPLP0, RPLP1, RPLP2, RPN1, RPP21, RPRD1B, RPS10, RPS11, RPS12, RPS13, RPS14, RPS15, RPS15A, RPS16, RPS17, RPS18, RPS19, RPS19BP1, RPS2, RPS20, RPS21, RPS23, RPS24, RPS25, RPS26, RPS27, RPS27A, RPS27L, RPS28, RPS29, RPS3, RPS3A, RPS4X, RPS4Y1, RPS5, RPS6, RPS6KC1, RPS7, RPS8, RPS9, RPSA, RRAGA, RRM2B, RRP12, RSL1D1, RSL24D1, RSRP1, RSU1, RTL8C, RTN3, RTRAF, RUNX1, RUNX3, RWDD1, RWDD3, RXRA, S100A10, S100A11, S100A12, S100A4, S100A6, S100A9, S1PR1, S1PR5, SAE1, SAMD3, SAMD8, SAMHD1, SAMSN1, SAP18, SARAF, SAT1, SATB1, SBF2, SCAF11, SCAND1, SCLT1, SCML4, SCNM1, SCP2, SCRN1, SDF2L1, SDF4, SEC11A, SEC11C, SEC14L1, SEC24B, SEC61G, SELENOF, SELENOH, SELENOK, SELENOM, SELENOT, SELENOW, SELL, SELPLG, SENP5, SEPTIN1, SEPTIN6, SEPTIN7, SEPTIN9, SERBP1, SERF2, SERP1, SERPINB9, SERTAD1, SERTAD3, SESTD1, SET, SF1, SF3A2, SF3B4, SF3B5, SF3B6, SFT2D2, SFXN5, SGF29, SGK1, SGMS1, SH2D1A, SH2D2A, SH2D3C, SH3BGRL, SH3BGRL3, SH3BP2, SH3YL1, SHISA5, SHMT2, SIPA1L1, SIVA1, SKAP1, SKP1, SLA2, SLBP, SLC11A1, SLC11A2, SLC12A6, SLC12A7, SLC23A2, SLC25A1, SLC25A13, SLC25A37, SLC25A38, SLC25A39, SLC25A5, SLC25A6, SLC2A3, SLC2A6, SLC31A2, SLC35A4, SLC38A1, SLC38A2, SLC38A9, SLC43A2, SLC44A2, SLC6A6, SLC8A1, SLC8B1, SLC9A8, SLCO3A1, SLMAP, SMCHD1, SMDT1, SMG1, SMG5, SMG7, SMIM26, SMIM29, SMPD4, SNIP1, SNRNP27, SNRPB, SNRPB2, SNRPC, SNRPD1, SNRPD2, SNRPD3, SNRPE, SNRPF, SNRPG, SNRPN, SNU13, SNX17, SNX29, SNX3, SOD1, SOD2, SPAG7, SPAG9, SPATA13, SPCS1, SPG11, SPG7, SPI1, SPIDR, SPINT2, SPOCK2, SPON2, SPOPL, SPTAN1, SPTBN1, SPTLC2, SQSTM1, SREK1, SRGAP2, SRGAP2B, SRI, SRP14, SRP9, SRSF11, SRSF2, SRSF4, SRSF8, SS18L2, SSH2, SSNA1, SSR1, SSR2, SSR4, SSRP1, ST13, STAT1, STAT2, STAT3, STAT4, STK10, STK17B, STMN1, STMP1, STOM, STOML2, STX12, STX7, SUFU, SUMO1, SUMO2, SUMO3, SUPT4H1, SUSD6, SVBP, SVIL, SVIP, SYF2, SYK, SYNE1, SYNE2, SYNGR1, SYNGR2, SYNJ1, SYPL1, SZRD1, TAF10, TAF12, TAF7, TAF9, TAGLN2, TANK, TBC1D2, TBC1D7, TBC1D8, TBCA, TBCB, TBCC, TBL1X, TBPL1, TBXAS1, TC2N, TCERG1, TCF25, TCF7, TCF7L2, TCIRG1, TECR, TENT5C, TERF2IP, TESPA1, TET2, TEX264, TFEC, TGFBR2, TGFBR3, THBS1, THEM4, THEMIS, THOC3, THOC7, THUMPD2, THYN1, TIMM13, TIMM17B, TIMM8B, TIMM9, TKT, TLE4, TLE5, TLR1, TLR2, TMA7, TMBIM6, TMED10, TMED2, TMED3, TMED9, TMEM109, TMEM123, TMEM134, TMEM141, TMEM147, TMEM14B, TMEM14C, TMEM154, TMEM160, TMEM165, TMEM170B, TMEM179B, TMEM205, TMEM208, TMEM219, TMEM230, TMEM243, TMEM248, TMEM256, TMEM258, TMEM35B, TMEM50A, TMEM59, TMSB10, TMSB4X, TMUB1, TNFAIP2, TNFAIP3, TNFAIP8, TNFRSF10B, TNFSF13B, TNIK, TNK2, TNKS2, TNRC6C, TOB1, TOM1, TOMM20, TOMM22, TOMM5, TOMM7, TOP1, TOP3A, TPCN1, TPD52, TPGS2, TPI1, TPM4, TPRKB, TPST2, TPT1, TRABD2A, TRADD, TRAM1, TRAPPC1, TRAPPC2L, TRAPPC3, TRAPPC5, TRAPPC6A, TREM1, TRIAP1, TRIM25, TRIM38, TRIP12, TRIR, TRIT1, TRMT112, TRPS1, TSC22D2, TSC22D3, TSEN54, TSN, TSPO, TSPYL1, TSR2, TSSC4, TSTD1, TTC39C, TTLL3, TTYH2, TUBA1B, TUBA1C, TUBA4A, TUBB, TUBB4B, TUFM, TUSC2, TUT7, TWF2, TXK, TXN, TXNDC12, TXNDC17, TXNIP, TXNL4A, TYK2, TYMP, TYROBP, TZMP1, UBA52, UBAP1, UBB, UBC, UBE2I, UBE2L3, UBE2L6, UBE2N, UBE2V1, UBE3A, UBL5, UBL7, UBR2, UBTF, UBXN1, UBXN11, UBXN7, UCP2, UFC1, UPF3A, UQCR10, UQCR11, UQCRB, UQCRC1, UQCRFS1, UQCRH, UQCRQ, UROS, USF1, USP15, USP16, USP25, USP3, USP4, USP48, USP8, USP9X, UTY, UVRAG, UVSSA, UXT, VAMP2, VAMP8, VBP1, VCAN, VDAC1, VDAC2, VDAC3, VMA22, VMP1, VPS13B, VPS13C, VPS28, VPS35, VTI1A, WARS1, WASHC2C, WASHC4, WASHC5, WBP1, WBP2, WDFY1, WDFY2, WDFY3, WDR1, WDR83OS, WSB1, XBP1, XPR1, YBX1, YPEL2, YPEL3, YPEL5, YTHDC2, YWHAB, YWHAQ, YWHAZ, ZAP70, ZBED11, ZBP1, ZBTB1, ZBTB11, ZBTB38, ZCRB1, ZDHHC12, ZEB2, ZFAND1, ZFC3H1, ZFP36, ZFP36L2, ZFYVE16, ZFYVE26, ZMAT2, ZMYM2, ZNF207, ZNF22, ZNF266, ZNF292, ZNF32, ZNF326, ZNF385A, ZNF428, ZNF592, ZNF706, ZNHIT1, ZNHIT3, ZNRD2, ZSWIM6, ZYX, ZZEF1
